Source: Rummagene, which extracts columns of genes from supplementary tables. Genes are given as human symbols even where the study used another organism, and not in the table's order.

Genes (121): ANAPC13, ANAPC4, ANAPC5, ATG13, ATP5F1C, ATP5F1D, B2M, BAP1, BIRC2, BPGM, CDC16, CDC25C, CDC26, CDC7, CDK2, COX11, COX17, COX6A1, COX7A2L, COX8A, COXFA4, CUL1, CYB5A, CYC1, DNAJC1, DNAJC10, DNAJC14, DNAJC19, DNAJC2, DNAJC21, DNAJC3, DNAJC30, DNAJC7, DNAJC8, DNAJC9, ELOC, FBXO5, FBXW7, GABARAPL1, GABPA, GADD45A, GADD45G, H1-10, H1-2, HSPA4L, KIF11, KIF23, MAPK15, MAPK3, MDM2, NDUFA1, NDUFA6, NDUFB11, NDUFB2, NDUFB6, NDUFB9, NDUFS4, NDUFS6, NDUFS7, PLK2, PLK3, POLR1B, POLR1D, POLR2F, PPIF, PPM1D, PPP2R2A, PPP2R2C, PPP2R3A, PPP2R5B, PPP2R5E, PRC1, PSMA2, PSMA4, PSMA7, PSMB1, PSMB2, PSMB3, PSMB4, PSMB6, PSMC1, PSMC2, PSMC5, PSMC6, PSMD11, PSMD12, PSMD7, PSME1, PSME2, PTTG1, RAD50, RAD51, RNF8, SIRT3, SIRT6, SLC25A4, SLK, SMARCA5, SMC1A, SMC2, SMC3, SOD2, STAG2, SUGT1, SUV39H1, TIMM17A, TIMM44, TLK1, TLK2, TOMM6, TOMM70, TUBA4A, UBE2L3, UBE2V1, UBE2V2, UBE2Z, UCHL5, UQCRFS1, USP25, USP47, ZIC2
Column: fnins-13-01335.nxml--Pathway_and_constituent_genes
Caption: the embryonic brain exposed to powdered versus pelleted chow in utero are depicted in **Table 3**  Significantly dysregulated upstream regulators and constituent downstream genes in powdered chow-exposed fetal brainEP400ISL1PTGER2POU4F1CLOCKBDNFIL33BNIP3LKLF3F2C5

Genes (11): BDNF, BNIP3L, C5, CLOCK, EP400, F2, IL33, ISL1, KLF3, POU4F1, PTGER2
Column: fnins-13-01335.nxml--Upstream_regulator

Genes (1461): AAAS, AAMDC, AATF, ABCD2, ABCG2, ABCG4, ABHD11, ABITRAM, ACAT1, ACBD5, ACKR1, ACOT13, ACSL3, ADAM15, ADAMTS3, ADCY8, ADGRB1, ADGRG1, ADGRV1, ADHFE1, ADRA2A, AFTPH, AGFG1, AGFG2, AGGF1, AHCYL1, AHCYL2, AIMP1, AJM1, AK1, AKAP13, AKAP5, AKIP1, AKR1A1, AKR1B1, AKR1B10, ALDH18A1, ALDH1L1, ALDH7A1, ALDH9A1, ALG3, ALOXE3, AMPD2, AMY2A, ANAPC13, ANAPC4, ANAPC5, ANGPT1, ANKRD26, ANLN, ANXA5, AP2M1, APEH, APOOL, APTX, ARF3, ARFGEF1, ARHGAP1, ARHGAP11A, ARHGAP12, ARHGAP35, ARHGAP5, ARHGDIG, ARID4A, ARID4B, ARL10, ARL2, ARL5B, ARL6IP4, ARRB1, ARRB2, ATAD2, ATAD2B, ATAD5, ATG13, ATP1B1, ATP1B2, ATP5F1C, ATP5F1D, ATP6AP2, ATRAID, ATRX, B2M, B3GAT3, B4GALNT1, B4GALT1, BANF1, BAP1, BAZ1A, BAZ2B, BBS1, BBX, BCAN, BCCIP, BCLAF1, BDP1, BEND5, BEX1, BIRC2, BLMH, BLOC1S3, BLOC1S4, BMPR2, BOD1L1, BOK, BORCS6, BORCS7, BPGM, BRD7, BRF1, BRIX1, BRK1, BRWD3, BSCL2, BTBD8, C10orf88, C11orf68, C11orf87, C12orf43, C16orf89, C18orf32, C1GALT1C1, C1QTNF4, C1orf198, C1orf35, C1orf94, C6orf62, C9orf78, CA11, CAB39, CACNG2, CACNG3, CADM2, CALN1, CALU, CAMK2G, CAPZB, CASP1, CAVIN3, CAVIN4, CBLL1, CBLN1, CBX6, CCDC112, CCDC14, CCDC159, CCDC171, CCDC18, CCDC181, CCDC184, CCDC186, CCDC191, CCDC25, CCDC28B, CCDC34, CCDC47, CCDC59, CCDC77, CCDC85A, CCDC88A, CCDC91, CCK, CCL3L3, CCN2, CCND3, CCNL1, CCNQ, CCT8, CD302, CD34, CD38, CD83, CDC16, CDC25C, CDC26, CDC40, CDC42EP2, CDC7, CDCA2, CDCA3, CDCA8, CDIP1, CDK11A, CDK13, CDK2, CDK5, CDK5R2, CDKL1, CDO1, CDON, CDS2, CEBPZ, CENPC, CENPE, CENPF, CENPH, CENPI, CENPK, CENPU, CEP135, CEP162, CEP290, CEP55, CEP57, CEP63, CEP70, CEP83, CERS5, CERT1, CFAP210, CFAP299, CFAP36, CFAP68, CFAP97, CHAC2, CHCHD10, CHCHD2, CHD2, CHD7, CHIC2, CHM, CHMP1A, CHMP1B, CHMP2B, CHPF2, CHRM2, CHRNA3, CHRNA4, CHRNA5, CIAPIN1, CIB1, CIBAR1, CIP2A, CKAP2, CKAP2L, CKAP4, CLCN5, CLCN7, CLDN1, CLIP1, CLK1, CLN3, CLPP, CLPX, CLSPN, CLTB, CMBL, CMTM3, CNBP, CNIH2, CNNM3, CNOT12, CNOT8, CNP, CNPY4, CNTRL, COA3, COL3A1, COMMD1, COMMD8, COPS5, COPS9, COQ10A, COQ5, COQ7, COX11, COX17, COX18, COX20, COX6A1, COX7A2L, COX8A, COXFA4, CPAP, CRABP1, CRIP1, CRLS1, CRNKL1, CRTAC1, CRY1, CRYAB, CRYL1, CRYM, CSDC2, CSNK1G3, CSPG5, CSPP1, CSRP1, CST3, CTPS1, CTSV, CTXN1, CUEDC2, CUL1, CUL4A, CUL4B, CUTA, CWC15, CWC22, CWC27, CWF19L2, CYB561A3, CYB5A, CYBRD1, CYC1, CYP46A1, DBF4, DCAF12, DCAF13, DCAF7, DCTN3, DCTN6, DCTPP1, DCUN1D3, DCUN1D5, DDIAS, DDRGK1, DDX10, DDX46, DDX50, DDX52, DECR1, DEK, DENND6B, DENR, DESI1, DGAT1, DGCR2, DGKE, DGKI, DGUOK, DHFR, DHRS1, DHX40, DIAPH3, DIPK1B, DIS3, DISP2, DKC1, DLD, DLGAP5, DLX6, DNAJC1, DNAJC10, DNAJC14, DNAJC19, DNAJC2, DNAJC21, DNAJC3, DNAJC30, DNAJC7, DNAJC8, DNAJC9, DNMT3A, DNTTIP2, DOC2A, DOK5, DPH5, DRC4, DRD2, DSCC1, DTD2, DTWD1, DUSP19, DUSP7, DYNC2I2, DYNLT2B, EAPP, EBF4, EBNA1BP2, ECH1, ECHDC2, ECI2, ECRG4, ECT2, EDC4, EDEM1, EEF1AKMT1, EEF1B2, EEF1E1, EFHD2, EFNA2, EFNB2, EFNB3, EGLN3, EGR1, EI24, EID2B, EID3, EIF2AK2, EIF3A, EIF3E, EIF3F, EIF3J, EIF3K, EIF3M, EIF4A2, EIF4EBP2, EIF5B, EIF6, ELOC, ELP5, EMC7, ENO1, ENO2, ENTPD2, ENTPD6, ENTREP3, EOMES, EPRS1, ESAM, ETF1, ETFA, ETFDH, ETFRF1, EXO1, EXOC4, EXOSC3, EXOSC9, F3, FABP5, FADS2, FADS3, FAH, FAIM2, FAM111A, FAM114A2, FAM133B, FAM13B, FAM163B, FAM171A2, FAM234B, FAM50A, FANCF, FANCG, FANCM, FASTK, FBXL5, FBXL6, FBXO21, FBXO30, FBXO45, FBXO48, FBXO5, FBXW7, FEZF2, FGD4, FIS1, FKBP2, FKBP4, FKBP7, FMNL2, FNDC10, FNDC3A, FNTA, FRA10AC1, FRAT1, FRG1, FTSJ3, FXYD6, FXYD7, G2E3, G3BP1, GABARAPL1, GABPA, GABRA3, GABRG1, GADD45A, GADD45G, GAPVD1, GAS2L3, GATD1, GATM, GCC2, GGA2, GGT7, GINM1, GINS1, GJD2, GKAP1, GLOD4, GLRB, GM2A, GMPR2, GNB5, GNG10, GNG12, GNG3, GNG4, GNG5, GOLGA4, GOLGA5, GOLGB1, GOLIM4, GP1BB, GPAA1, GPATCH1, GPATCH11, GPATCH4, GPN1, GPN3, GPR137, GPR173, GPR176, GPR25, GPR27, GPR4, GPR75, GPRASP3, GPSM2, GPX1, GRINA, GRM3, GRM5, GRP, GSK3A, GSTM4, GTF2B, GTF2E1, GTF2E2, GTF2F1, GTF3C3, GTPBP2, GYG1, H1-10, H1-2, H2AC1, H2AC20, H2AC21, H2AC7, H2BC26, H2BC5, H3C6, H4C11, H4C14, H4C2, H4C3, H4C6, HACD3, HARS1, HAT1, HAUS3, HAUS6, HCN3, HDAC3, HDGFL2, HDX, HECTD2, HELLS, HEPACAM, HEXD, HGH1, HIBCH, HIKESHI, HLA-DMA, HLTF, HMCES, HMMR, HNRNPH1, HNRNPH2, HNRNPM, HNRNPR, HOOK3, HPRT1, HS3ST4, HSBP1, HSD17B11, HSD17B4, HSD17B8, HSPA4L, HTATSF1, HUS1, HYPK, ID2, IDS, IER3IP1, IFITM2, IFT43, IFT54, IFT57, IFT74, IFT81, IFTAP, IGBP1, IGF2BP1, IGF2BP3, IGFBP2, IGSF21, IK, IKZF5, IL13RA1, IL17D, IL18, IMPDH2, INCENP, INHA, INTS13, IQCB1, IQUB, ISLR, ISY1-RAB43, ITM2C, ITPK1, JAKMIP2, KAT2B, KAT6A, KATNA1, KATNBL1, KBTBD4, KCNJ10, KCNS1, KCTD10, KDELR2, KDM5A, KDM5B, KDR, KIAA0930, KIF11, KIF15, KIF18A, KIF20A, KIF20B, KIF22, KIF23, KIF2C, KIF4A, KIFBP, KIN, KIZ, KLF5, KLHL2, KLHL7, KNL1, KNOP1, KNSTRN, KNTC1, KPNB1, KRCC1, KRR1, KTI12, LAMTOR2, LAMTOR4, LARP6, LDOC1, LEMD2, LEO1, LGI3, LIN9, LIX1L, LMNB1, LRFN1, LRRC41, LRRC42, LRRC4B, LRRC73, LRRC75A, LRRC8B, LRRCC1, LRRIQ1, LSG1, LSM1, LSM3, LSM8, LUC7L3, LYAR, LYPD6, LYRM7, LZIC, M6PR, MACIR, MAEA, MAGEH1, MAGOH, MAGOHB, MAK16, MAL2, MALL, MAN2C1, MANEA, MAP2K6, MAP2K7, MAP9, MAPK15, MAPK3, MAPK8IP2, MAZ, MBOAT7, MBTPS2, MCEE, MCM3, MCOLN1, MCRS1, MDM2, MEA1, MED21, MED25, MED30, MED7, MEIG1, MELK, MEMO1, METAP2, MGAT2, MICOS10, MIEN1, MIIP, MINDY3, MIPOL1, MIS18A, MIS18BP1, MKI67, MLIP, MLLT1, MNS1, MOCS2, MORF4L2, MORN2, MOSPD1, MOSPD3, MPHOSPH10, MPHOSPH6, MPHOSPH8, MPV17, MPV17L, MPZL1, MRFAP1, MRPL18, MRPL24, MRPL27, MRPL32, MRPL34, MRPL36, MRPL40, MRPL45, MRPL54, MRPL57, MRPS12, MRPS17, MRPS31, MRPS34, MRPS9, MSH2, MSH3, MSH6, MTBP, MTCH2, MTCL2, MTERF2, MTFR1L, MTHFD2L, MTIF2, MTREX, MTRF1L, MTUS1, MVB12A, MYADM, MYDGF, MYL12A, MYO1E, MYO9A, NAA10, NAA16, NAAA, NAALAD2, NAGK, NASP, NCAPG, NCDN, NCEH1, NCKAP5, NDC80, NDRG2, NDST2, NDUFA1, NDUFA6, NDUFAF7, NDUFB11, NDUFB2, NDUFB6, NDUFB9, NDUFC1, NDUFC2, NDUFS4, NDUFS6, NDUFS7, NECAB1, NECAB2, NEK1, NEMF, NEURL1B, NEUROD6, NEUROG2, NEXN, NFIB, NFKBIB, NFU1, NGDN, NIP7, NIPA1, NIPBL, NKAP, NKIRAS2, NMBR, NME6, NMNAT1, NOAZFP, NOCT, NOL10, NONO, NOP14, NOP53, NOP58, NPAS4, NPM1, NPY, NPY1R, NR2C2AP, NR2F1, NREP, NRG3, NRSN2, NSFL1C, NSRP1, NT5C3A, NT5DC2, NTF3, NTMT1, NTSR1, NUDCD2, NUDT14, NUDT16, NUDT3, NUF2, NUTF2, NXN, NXNL2, NXPH4, OARD1, ODF2L, OLFM2, OLIG1, OPA3, OPN3, OR2AP1, ORC4, OSTF1, OSTM1, OTUD1, OTUD7B, OXCT1, PAFAH1B3, PAIP2, PALS1, PAPSS1, PARPBP, PATE2, PAXX, PCBD1, PCDH8, PCDHGA12, PCGF3, PCGF5, PCGF6, PCMTD1, PCP4, PCSK1N, PCYOX1L, PDAP1, PDCD7, PDE6D, PDF, PDIA6, PDRG1, PDS5A, PDZRN4, PEBP1, PEDS1, PES1, PFDN4, PFDN5, PFDN6, PGGT1B, PHB1, PHF14, PHF20L1, PHF5A, PHF6, PHIP, PHLDA3, PHLDB2, PHRF1, PHYHIP, PIBF1, PIGY, PINX1, PIP4K2C, PIPOX, PKN2, PLBD2, PLCD1, PLCD3, PLCL1, PLCXD2, PLD2, PLK2, PLK3, PLOD3, PLPP2, PLPP7, PLPPR3, PLSCR3, PMEPA1, PMVK, PNISR, PNMA8A, PNN, PNPLA8, POLA1, POLD2, POLDIP3, POLE3, POLR1B, POLR1D, POLR1F, POLR1G, POLR1H, POLR2B, POLR2C, POLR2F, POLR2M, POMP, POP4, PPA2, PPFIA1, PPIF, PPIG, PPIL4, PPM1D, PPM1G, PPME1, PPP1CA, PPP1R18, PPP2R2A, PPP2R2C, PPP2R3A, PPP2R5B, PPP2R5E, PPP4R2, PPT1, PQBP1, PRC1, PRDM8, PRDX4, PRICKLE2, PRIM1, PRKRIP1, PRMT1, PRMT3, PRP4K, PRPF38B, PRPF39, PRPF40A, PRPSAP2, PRR23A, PRR36, PRR5, PSAP, PSIP1, PSMA2, PSMA4, PSMA7, PSMB1, PSMB2, PSMB3, PSMB4, PSMB6, PSMC1, PSMC2, PSMC3IP, PSMC5, PSMC6, PSMD11, PSMD12, PSMD7, PSME1, PSME2, PTDSS2, PTS, PTTG1, PTX3, PWP1, PYCR1, QSER1, QTRT1, RAB10, RAB13, RAB28, RAB33A, RAB35, RAB3B, RAB3GAP1, RAB5B, RABAC1, RABEP1, RAC1, RAC3, RAD50, RAD51, RAD54L, RADIL, RAI14, RAI2, RALBP1, RAMP3, RANBP3L, RAP2C, RAPGEF6, RASGEF1A, RASGRP1, RASSF9, RBBP4, RBM12B, RBM48, RBMX2, RBP1, RCHY1, RDH11, RDH14, RDX, REPIN1, RESP18, RGS10, RGS4, RGS8, RHOBTB2, RHOF, RHOJ, RHOV, RIDA, RIMBP2, RIMS2, RIOK1, RMND5B, RNASEH2B, RNASEL, RND3, RNF113A, RNF145, RNF182, RNF20, RNF208, RNF41, RNF8, RNPEP, ROCK1, ROGDI, ROMO1, RORB, RP9, RPAP3, RPL13A, RPL23, RPL26, RPL27A, RPL4, RPL7L1, RPP38, RPS10, RPS21, RPS9, RRAGA, RSF1, RSL1D1, RSPO3, RSRC1, RTF1, RTN2, RTN4, RTN4RL2, RTRAF, RUFY1, RUSC1, RXRG, RYBP, S100A1, S100A16, SACM1L, SAFB, SAFB2, SAMD3, SAMD5, SATB1, SBNO1, SCAMP3, SCAMP4, SCAND1, SCCPDH, SCFD1, SCG3, SCLT1, SDAD1, SDR39U1, SEC62, SELENOH, SEM1, SEMA7A, SENP3, SERF2, SERINC3, SERP2, SESTD1, SETDB2, SF3B2, SF3B6, SFR1, SFSWAP, SGTB, SH3BGRL3, SH3GLB2, SHARPIN, SHCBP1, SHD, SHISA4, SHISA5, SIGMAR1, SIMC1, SIN3A, SIRT3, SIRT6, SIVA1, SKA2, SLC10A4, SLC13A3, SLC16A7, SLC19A1, SLC22A17, SLC25A16, SLC25A18, SLC25A22, SLC25A28, SLC25A3, SLC25A4, SLC27A4, SLC29A1, SLC29A2, SLC2A6, SLC35A5, SLC35D1, SLC35F6, SLC37A4, SLC3A2, SLC41A2, SLC49A4, SLC61A1, SLC6A1, SLC6A11, SLC6A13, SLC6A7, SLC71A1, SLC7A11, SLC7A5, SLF1, SLFN13, SLK, SLMAP, SLTM, SLU7, SLX9, SMAD7, SMARCA1, SMARCA5, SMC1A, SMC2, SMC3, SMC4, SMC6, SMIM14, SMIM15, SMIM20, SMOX, SMPD1, SMPD2, SMPDL3A, SMYD5, SNCA, SNCB, SNRPF, SNW1, SNX30, SNX32, SNX4, SNX6, SOD2, SOX4, SOX5, SPA17, SPATS2, SPC24, SPCS2, SPOCK2, SPON1, SPOPL, SPPL2B, SPR, SPRTN, SPRYD3, SPRYD4, SQSTM1, SREK1, SRFBP1, SRI, SRP19, SRP9, SRSF11, SS18L2, SSB, SSTR1, SSTR4, ST6GALNAC5, STAG1, STAG2, STIL, STK24, STN1, STOML1, STOML2, STRN3, STUM, STX4, SUGT1, SUPT16H, SUPT3H, SUPT7L, SURF6, SUV39H1, SUV39H2, SV2A, SV2B, SWI5, SYAP1, SYF2, SYNDIG1, SYNE2, SYNGR1, SYT13, TACC3, TADA2A, TAF11, TAF13, TAF6L, TAF7, TAFA5, TANGO2, TAOK3, TARBP2, TARS1, TAX1BP1, TBC1D24, TBC1D5, TBC1D8B, TBCB, TBK1, TCEAL5, TCERG1, TCP1, TEKT5, TERF1, TEX264, TEX9, TFDP1, TFPT, THOC7, THUMPD1, TICRR, TIMM17A, TIMM44, TIMP3, TIMP4, TIPIN, TLCD1, TLK1, TLK2, TM2D3, TM4SF1, TM7SF3, TMA16, TMED2, TMED3, TMEM101, TMEM109, TMEM11, TMEM126B, TMEM127, TMEM130, TMEM134, TMEM14C, TMEM160, TMEM186, TMEM192, TMEM214, TMEM234, TMEM25, TMEM256, TMEM258, TMEM35A, TMEM38A, TMEM50B, TMEM53, TMEM62, TMEM70, TMEM86B, TMEM87A, TMEM8B, TMEM91, TMF1, TMOD3, TNK2, TOMM6, TOMM70, TOP1, TOP2A, TOP2B, TP53INP2, TPPP3, TPR, TPRA1, TPRG1L, TPX2, TRA2A, TRA2B, TRANK1, TRAPPC13, TRAPPC2, TRAPPC3, TRAPPC4, TRIM13, TRIM36, TRIM46, TRIP13, TRIR, TRMT10C, TRNT1, TRPC1, TSLIG3B, TSPAN12, TSPAN17, TSPAN4, TSR2, TTC23, TTC9, TTC9B, TTK, TTLL7, TTYH1, TUBA4A, TXN, TXNDC15, U2SURP, UACA, UBALD1, UBE2L3, UBE2QL1, UBE2V1, UBE2V2, UBE2Z, UBQLN4, UBR3, UBR5, UBXN2A, UBXN4, UCHL5, UMPS, UPF2, UPF3B, UQCC2, UQCRFS1, USE1, USF3, USP25, USP47, USPL1, UTP11, UTP14A, UTP3, VAMP1, VAMP2, VAPA, VAT1, VEZT, VGF, VGLL4, VSTM2L, WAPL, WDR55, WDR74, WDR83OS, WRAP73, XRN2, XYLT1, YARS1, YES1, YIF1B, YIPF3, YTHDF1, ZBTB10, ZBTB41, ZBTB5, ZBTB6, ZBTB7A, ZC3H13, ZC3H6, ZC3H7A, ZCCHC17, ZDHHC22, ZFP62, ZFP82, ZFTA, ZFYVE27, ZIC2, ZKSCAN5, ZMAT2, ZMAT5, ZNF14, ZNF143, ZNF146, ZNF182, ZNF184, ZNF217, ZNF23, ZNF24, ZNF292, ZNF322, ZNF326, ZNF334, ZNF35, ZNF414, ZNF442, ZNF518B, ZNF536, ZNF559-ZNF177, ZNF605, ZNF613, ZNF616, ZNF638, ZNF665, ZNF687, ZNF688, ZNF697, ZNF711, ZNF717, ZNF729, ZNF771, ZNF878, ZNF91, ZNG1A, ZNRD2, ZRSR2, ZSCAN21, ZSCAN29, ZUP1, ZWINT
Column: Table_1.XLS-Supplementary_Table_1_working_f-Unnamed_4
Caption: CA, United States. The working file for the IPA analysis may be found in **Supplementary File 1**  Click here for additional data file

Paper: PMC6928003
